Gene lists read by software from the paper's tables and supplementary files (Rummagene). Names were converted to human gene symbols, whatever the organism studied; row order is not kept.

Genes (6): AKT1, ALK, ATM, ATR, BRAF, CDK2
Column: supplementary_document_bbae603.pdf-0-Source_gene

Genes (7): ATR, KRAS, TCEAL1, BRAF, CHEK1, AKT1, CDK2
Column: supplementary_document_bbae603.pdf-0-Target_gene

Genes (5): KRAS, EGFR, CHEK1, TCEAL1, E2F1
Column: supplementary_document_bbae603.pdf-1-CDK2

Genes (9): E2F1, TCEAL1, EGFR, CDK2, BRAF, ATM, RET, CHEK1, AKT1
Column: supplementary_document_bbae603.pdf-1-p53

Genes (7): MET, EGFR, TCEAL1, ATM, AKT1, E2F1, BRAF
Column: supplementary_document_bbae603.pdf-2-ALK

Genes (9): ALK, RET, TP53, CDK2, TCEAL1, KRAS, EGFR, ATR, CHEK1
Column: supplementary_document_bbae603.pdf-3-Dataset

Genes (14): CDK2, ALK, ATM, MET, ATR, E2F1, RET, AKT1, BRAF, EGFR, CHEK1, TP53, TCEAL1, KRAS
Column: supplementary_document_bbae603.pdf-5-Dataset

Paper: PMC11576079
